Gene lists read by software from the paper's tables and supplementary files (Rummagene). Names were converted to human gene symbols, whatever the organism studied; row order is not kept.

Genes (11): ALOX12, AMFR, ARHGEF2, CCL5, ELMO1, MAX, PLA2G4C, STAT3, TLN1, TPM4, VCL
Column: 1471-2407-12-527.nxml--Gene
Caption: Using the nCounter system, expression values of 12 genes (Table **3**)  Median (range) fold change PDAC/control tissue (nCounter) for the validation setMedianTLN1STAT3VCLCCL5AMFRTPM4ALOX12ARHGEF2ELMO1TGF-β1MAXPLA2G4C

Paper: PMC3599097
